Paper: PMC5897035
Gene lists read by software from the paper's tables and supplementary files (Rummagene). Names were converted to human gene symbols, whatever the organism studied; row order is not kept.

Column: pgen.1007222.s001.xlsx-78_SNPs_from_Speliotes_Locke-gene
Caption: of the 78 index BMI SNPs (detailed results for each gene are given in **S1 Table**)  An excel spreadsheet showing all of the data for this experiment, including the initial GWAS BMI SNPs, all nearby genes, their fly orthologs, and the results of the KDs for each othorlog.(XLSX)  Click here for additional data file
Genes (401): AAMP, ACCS, ACCSL, ACSM2A, ACSM5, ADPGK, AFG1L, AGBL2, AGBL4, ALDOA, ALKBH3, ANKDD1B, ANKRD29, AP2S1, APOBR, APOC1, APOC2, APOC4, APOE, AQP2, AQP5, AQP6, ARHGAP35, ARIH1, ARMC2, ARPC2, ART3, AS3MT, ASB4, ASIC1, ASPHD1, ASTN2, ATP2A1, ATXN2L, B3GNT4, BANK1, BBC3, BBS4, BCAM, BCDIN3D, BCKDK, BCL3, BCL7C, BCS1L, BDNF, BLTP3A, BOLA2B, BORCS7, C11orf96, C16orf90, C1QBP, C1QTNF4, C5AR1, CADM1, CADM2, CALCR, CBLC, CBLN1, CCDC158, CCDC171, CCDC9, CCL26, CD19, CDIPT, CEACAM16, CEACAM19, CELF1, CENPA, CERT1, CHST8, CIB4, CIMIP2C, CLASRP, CLIP1, CLN3, CLPTM1, CMPK1, CNNM2, CNOT9, CORO1A, CREB1, CRLF1, CRYZ, CTDSP1, CTF1, CXCL11, CXCL9, CYP19A1, CYP4A22, CYP4X1, CYP4Z1, DENND2B, DERL2, DGKG, DHX33, DIABLO, DMPK, DMWD, DMXL2, DNAJB4, DNASE1, DOC2A, DPH1, DPYSL5, DRC1, DYNC1I1, EHBP1, EIF3C, EIF3CL, ELAVL4, ELF3, ELL, EML2, ERBB4, ERCC1, ERICH3, ETS2, ETV5, FAIM2, FAM180B, FAM186B, FAM47E, FAM47E-STBD1, FBXL19, FBXO46, FHIT, FIMP1, FKBP8, FMNL3, FNBP4, FOSB, FOXA3, FOXD2, FOXE3, FOXO3, FPGT-TNNI3K, FTO, FUBP1, FUS, GBE1, GDF15, GDPD3, GEMIN7, GIPC2, GIPR, GLDN, GOLGA6B, GPBAR1, GPR139, GPR4, GPRC5B, GRID1, GRK7, GRP, HHIP, HIC1, HIF1AN, HIGD2B, HIP1, HIRIP3, HSD17B12, HSD3B7, IFI30, IFNGR1, IFT38, IL22RA2, IL27, IL31, ILRUN, INA, INAFM1, INO80E, IPO9, IQCK, IQCN, IRF2BP1, ISYNA1, ITGAM, ITGAX, JUND, KAT8, KBTBD4, KCNK3, KCTD13, KCTD15, KIF22, KLF7, KNOP1, KNTC1, KXD1, LAT, LGR4, LIN7C, LINGO2, LMOD1, LMX1B, LOC728392, LRFN2, LRP1B, LRRC25, LRRC43, LSM4, MAP2K5, MAPK3, MAST3, MAZ, MC4R, METTL21A, MIGA1, MIS12, MPV17L2, MTCH2, MVB12B, MVP, MYPOP, NAA60, NANOS2, NAV1, NCKAP5L, NDUFB8, NDUFS3, NECTIN2, NEGR1, NEXN, NFATC2IP, NFKB1, NLRC3, NLRP1, NOVA2, NPAS1, NPC1, NRXN3, NT5C2, NUDT3, NUP160, NUP54, NUP88, NUPR1, OLIG3, OPA3, OR2C1, ORAI3, OTOF, OTX1, PACRG, PACSIN1, PAGR1, PAX2, PCGF6, PDE4C, PDILT, PDK4, PDZK1IP1, PGPEP1, PIK3R2, PLCD4, PNKD, POC5, POLK, POM121C, PON1, PON2, PON3, PPM1N, PPP1R37, PPP1R9A, PPP4C, PRKN, PRPF40B, PRRT2, PRSS36, PRSS53, PRSS8, PSIP1, PSMC3, PSMG1, PTPMT1, PVR, PYCARD, PYDC1, QPCTL, RAB3A, RABEP1, RABEP2, RACGAP1, RALGPS1, RALYL, RAPSN, RARB, RASA2, RASAL2, RBM26, RELB, REX1BD, RIOK3, RMC1, RNF25, RNF7, RNPEP, RPA1, RPAIN, RPGRIP1L, RPL27A, RPS10, RPS10-NUDT3, RSPH6A, RSRC2, RTN2, RTN4RL1, SAE1, SBK1, SCARB2, SCG3, SCIMP, SDAD1, SEC16B, SEC31B, SETD1A, SEZ6L2, SGF29, SGSM2, SH2B1, SHISA4, SHROOM3, SIX5, SKOR1, SLC11A1, SLC35D4, SLC35F6, SLC39A13, SLC39A8, SLX1A, SLX4, SMARCD1, SMG6, SNAPC3, SNRPC, SNRPD2, SPDEF, SPDYE5, SPNS1, SRR, SSBP4, STIL, STK33, STK36, STX1B, STX4, STXBP6, SYMPK, TAL1, TAOK2, TBX6, TCF7L2, TIMM17A, TLCD3B, TLR4, TMBIM6, TMEM160, TMEM18, TMEM219, TNNI3K, TOMM40, TRA2B, TRIM66, TRIM72, TRIM73, TSR1, TTLL4, TUFM, TYW3, UBA52, UMOD, USP33, USP37, USP6, VASP, VIL1, VKORC1, VPS33A, VPS35L, VPS50, VTI1A, WNT8B, XPO6, YPEL3, ZBTB10, ZBTB34, ZBTB38, ZBTB43, ZC3H4, ZCCHC8, ZG16, ZNF142, ZNF174, ZNF296, ZNF594, ZNF646, ZNF668, ZNF704, ZSCAN32

Column: pgen.1007222.s002.xlsx-36_Genes_GTEx_Portal_5_Tissues-Unnamed_3
Caption: extensive phenotype characterizations screens of knock out (KO) experiments (the results are summarized in **S2 Table**)  An excel spreadsheet showing validation of 36 significant BMI SNP-Gene pairs in human eQTL expression, in mouse KD experiments, and in previous literature.(XLSX)  Click here for additional data file
Genes (36): ARIH1, BANK1, CHST8, CYP4A22, ELAVL4, ELL, ERBB4, FOXD2, FOXO3, HSD17B12, IFT38, NRXN3, NT5C2, NUDT3, OTX1, PAGR1, PDK4, PRKN, RACGAP1, RALYL, RSRC2, SBK1, SETD1A, SGSM2, SIX5, SPDEF, SRR, TAL1, TCF7L2, VASP, VKORC1, VPS33A, VTI1A, YPEL3, ZCCHC8, ZNF704
